Paper: PMC3628886
Gene lists read by software from the paper's tables and supplementary files (Rummagene). Names were converted to human gene symbols, whatever the organism studied; row order is not kept.

Column: pone.0061781.s003.docx-0-Unnamed_0
Caption: of these had an uncorrected p-value <0.05 in both populations in the discovery phase (**Table S2**)  Fetal results for SNPs with p<1.00×10−3. (DOCX)  Click here for additional data file
Genes (5): IL1RAPL2, PLAC1, TLR7, ATP11C, UTP14A

Column: pone.0061781.s002.docx-0-Unnamed_0
Caption: of these had an uncorrected p-value <0.05 in both the Norwegian and Danish population (**Table S1**)  Maternal results for SNPs with p<1.00×10−3. (DOCX)  Click here for additional data file
Genes (6): IL1RAPL1, FGD1, RAP2C, REPS2, FRMD7, GNL3L

Column: pone.0061781.s005.docx-0-Unnamed_0
Caption: 3, only one of which had a p-value <0.05 in both studies (Table 6, **Table S4**)  Sex-stratified analysis, females, p<1.00×10−3. (DOCX)  Click here for additional data file
Genes (5): H2BW1, IL1RAPL1, GRIA3, DACH2, H2BW2
